Paper: PMC7532577 (part 1 of 4)
Gene lists read by software from the paper's tables and supplementary files (Rummagene). Names were converted to human gene symbols, whatever the organism studied; row order is not kept.

Column: 12974_2020_1953_MOESM6_ESM.xlsx-Cluster_1_BiNGO-Unnamed_8
Caption: of processes associated with fibroblast proliferation and migration were also highly enriched (Additional File **6**)  Additional file 6: Table S4. (GO_KEGG_InterPro_Clusters.xlsx). Excel tables showing (Tabs S1-S3) GO, KEGG and InterPro results for Cluster 1 (high expression in PEG); (Tabs S4-S6) GO, KEGG and InterPro results for Cluster 2 (high expression in PEG and Unop); (Tabs S7-S9) GO, KEGG and InterPro results for Cluster 3 (high expression in Unop); (Tabs S10-S12) GO, KEGG and InterPro results for Cluster 4 (high expression in NC)
Genes (41): TGFB3, COL11A1, ABCA1, MMP11, CRABP2, FOSL1, SERPINE2, BTC, APOC2, ELN, ADCYAP1R1, SOX2, COL1A1, CGREF1, UCN2, GJB2, SPHK1, PDE8B, NPPB, LOX, TNFRSF12A, PLAT, PCSK1, CYP26A1, ALDH1A3, NCS1, DYRK3, RAB3B, GUCY2C, PSRC1, KLHL30, CCND1, MAP1B, CLDN4, PCDHGA7, NGFR, DZIP1L, LRRC15, SYT4, FZD3, TGFB1I1

Column: 12974_2020_1953_MOESM6_ESM.xlsx-Cluster_1_BiNGO-Unnamed_9
Genes (54): FOSL1, TNFRSF12A, MMP11, DRD2, COL1A1, MMP16, NELL2, SYT4, NCS1, ADCYAP1R1, LRP4, CRABP2, BHLHE41, APOC2, PDE8B, SERPINE2, IGFBP5, LPAR3, COL1A2, NGFR, ITGAV, TGFB3, GADD45A, GJB2, DYRK3, CGREF1, THBS1, KCNH1, CACNA1B, MET, NTM, UCN2, CCND1, ELN, CTSL, HTR2B, ALDH1A3, MAP1B, GPNMB, CLDN4, SPHK1, MAP2, ALOX12, IL33R, BTC, TGFB1I1, PTPRN, COLGALT2, COL11A1, CLEC5A, PCDH9, COL5A1, PCSK1, PIEZO2

Column: 12974_2020_1953_MOESM6_ESM.xlsx-Cluster_1_BiNGO-Unnamed_10
Genes (58): LPAR3, FZD3, NPPB, NCS1, GPC1, PCSK1, REN, ALDH1A3, CACNA1G, TRH, PSRC1, TNFAIP6, ALOX12, COL5A2, CGREF1, DYRK3, TNFRSF12A, TGFB1I1, TAFA5, LRP4, MMP16, ADCYAP1R1, HTR2B, MAP1B, CACNA1B, DMP1, UCN2, CCND1, COL1A2, NREP, FOSL1, GPNMB, APLP1, BHLHE41, THY1, AMTN, CTSL, IGFBP5, DRD2, PLK2, DZIP1L, TGFB3, MET, NPAS2, LOX, ELN, MMP3, PCDH20, NTM, EPHX2, CRABP2, SPHK1, THBS1, COL12A1, PLAT, PTPRN, SERPINE2, LCT

Column: 12974_2020_1953_MOESM6_ESM.xlsx-Cluster_1_BiNGO-Unnamed_11
Genes (45): COX4I2, CD24, MYCN, ELN, ITGAV, MMP3, PCDH9, ERC2, MET, COL6A2, CTSL, REN, PTPRN, DRD2, EPHX2, BHLHE41, PLAT, THY1, CDHR1, IGFBP5, TNFRSF12A, PSRC1, COL5A1, PIEZO2, FZD3, NTM, DMP1, HTR2B, COL11A1, CACNA1G, CELA1, CTRB1, TGFB3, LRP4, THBS1, GCGR, LPAR3, CCND1, NGFR, SPHK1, LRRC17, TGFB1I1, ALOX12, MAP1B, SERPINE2

Column: 12974_2020_1953_MOESM6_ESM.xlsx-Cluster_1_BiNGO-Unnamed_12
Genes (49): DMP1, UCN2, TUBB2B, PCDH9, IGFBP5, RNF180, BAALC, REN, MMP3, SOX2, LRP4, TGFB1I1, DCHS1, PLAT, LRRC17, EPHX2, CGREF1, BHLHE41, SPHK1, CD24, NCS1, ALOX12, MAP1B, DUSP9, COL6A2, CACNA1B, SLC6A17, COL5A2, NPAS2, MET, LPAR3, WNT9A, ELN, GCGR, DRD2, GPNMB, BTC, COL11A1, PTPRN, TGFB3, TRH, THBS1, THY1, CTSL, NTM, TNFRSF12A, HMGA2, HTR2B, TRPM8

Column: 12974_2020_1953_MOESM6_ESM.xlsx-Cluster_1_BiNGO-Unnamed_13
Genes (43): BHLHE41, MET, IGFBP5, NCS1, DRD2, MMP3, COL11A1, SLC18A2, REN, THY1, F2RL2, TRH, PLAT, LRP4, FAT3, ITGA7, SRPX2, THBS1, FGF5, COL1A1, PDE8B, CACNA1G, NTM, CD24, CACNA1B, COL5A2, CTRB1, FAP, PSRC1, LPAR3, UCN2, THBS2, HMGA2, SPHK1, ALOX12, ITGAV, TGFB1I1, NREP, FAM3C, FOSL1, MAP1B, TCHH, HTR2B

Column: 12974_2020_1953_MOESM6_ESM.xlsx-Cluster_1_BiNGO-Unnamed_14
Genes (49): DCBLD2, GRIA3, CACNA1G, NTM, CD24, EPPIN, EMP1, PCDH17, TGFB3, THY1, NPPB, COL1A1, MET, MYCN, FAP, COL5A2, FOSL1, THBS1, CACNA1B, COL1A2, BTC, ERC2, DRD2, NTN3, THBS2, CTRB1, MSI1, NCS1, HMGA2, REN, CELA1, COL5A1, TRH, ELN, SPHK1, LPAR3, CCND1, HTR2B, LCT, MAP1B, ALOX12, MMP3, LRRC17, NREP, BHLHE41, PLAT, WNT2, LRP4, APLP1

Column: 12974_2020_1953_MOESM6_ESM.xlsx-Cluster_1_BiNGO-Unnamed_15
Genes (46): HTR2B, THBS1, LPAR3, TAFA5, PLAT, MET, THBS2, LRRC17, NPPB, ALOX12, THY1, LOX, NREP, CCND1, DCX, FOSL1, DRD2, DLEC1, TRH, COL5A1, COL5A2, NTM, PF4, APLP1, LRP4, NTN3, GADD45A, COL1A1, CD24, SOX2, SRPX2, TUBB2B, SPHK1, NCS1, COL11A1, UCN2, DMP1, BHLHE41, IL33R, SYNJ2, ITGAV, EMP1, BTC, CACNA1B, PCDH17, CACNA1G

Column: 12974_2020_1953_MOESM6_ESM.xlsx-Cluster_1_BiNGO-Unnamed_16
Genes (46): SRPX2, THBS2, PLXDC1, ALDH1A3, CELA1, MET, ALOX12, DMP1, BTC, LRP4, COL1A1, SOX2, NTN3, DCX, UCN2, MYCN, DRD2, SPHK1, IL33R, EMP1, PSRC1, ITGAV, GJB2, THBS1, PLAT, THY1, COL5A1, TUBB2B, CACNA1G, LRRC17, LPAR3, SYNJ2, CCND1, NREP, TBC1D30, LCT, WNT2, TRH, MAP1B, DCBLD2, GGCX, EBF4, GRIA3, CD24, ADAMTS4, PF4

Column: 12974_2020_1953_MOESM6_ESM.xlsx-Cluster_1_BiNGO-Unnamed_17
Genes (39): ALDH1A3, ARSB, NPPB, MAP2, CD276, FAM178B, FGF5, MYCN, FAP, ALOX12, PDE8B, THBS1, THBS2, CTSL, DRD2, THY1, COL5A2, DMP1, PIMREG, GPNMB, CDHR1, FOSL1, TRH, CD24, SOX2, CCND1, ITGAV, NCS1, PLAT, MSI1, SH3PXD2A, UCN2, MET, BTC, DCBLD2, MAP1B, WNT2, DUSP9, CACNA1G

Column: 12974_2020_1953_MOESM6_ESM.xlsx-Cluster_1_BiNGO-Unnamed_18
Genes (38): DUSP10, TRH, ZFP57, SLC18A2, TBC1D30, BTC, DCHS1, ITGA7, MAP1B, NPPB, DCBLD2, NRCAM, THY1, COL5A2, IL33R, CRYBA4, NCS1, SOX2, PF4, COL1A2, ALDH1A3, TMEM82, MET, UCN2, DRD2, CD24, ALOX12, SERPINB8, THBS1, LOX, TUBB2B, KCNH1, DMP1, COL1A1, CACNA1G, FLRT3, COL5A1, CTSL

Column: 12974_2020_1953_MOESM6_ESM.xlsx-Cluster_1_BiNGO-Unnamed_19
Genes (37): FAT3, IL33R, ALOX12, DRD2, COL1A1, BTC, MYCN, PDE8B, MET, PAK3, PLAT, UCN2, THBS1, GPER1, NPPB, ITGAV, CACNA1G, CD24, DUSP9, IGFBP5, MAP1B, MAP2, THBS2, NTN3, GPC1, LCT, NREP, PSRC1, SOX2, TRH, GGCX, PF4, FGF5, WNT2, DCX, NCS1, CCND1

Column: 12974_2020_1953_MOESM6_ESM.xlsx-Cluster_1_BiNGO-Unnamed_20
Genes (33): FAP, BTC, SOX2, TRPM8, MAP1B, CTRB1, ERC2, THBS2, NPPB, PDE8B, MSI1, CTSL, DRD2, GGCX, ARSB, THBS1, CCND1, RADX, PF4, MET, CLDN4, NTN3, CD276, FOSL1, ALDH1A3, UCN2, WNT2, NRCAM, FGF5, APOC2, PMEPA1, LOX, DCX

Column: 12974_2020_1953_MOESM6_ESM.xlsx-Cluster_1_BiNGO-Unnamed_21
Genes (28): COL5A1, ATF3, DUSP10, NPPB, SOX2, ALOX12, CTSL, CACNA1G, DRD2, APLP1, CD24, BTC, WNT2, PF4, PIMREG, NCS1, COL1A1, APOC2, CTHRC1, FGF5, UCN2, GRIA3, CCND1, NRCAM, THBS1, MET, COL1A2, ITGAV

Column: 12974_2020_1953_MOESM6_ESM.xlsx-Cluster_1_BiNGO-Unnamed_22
Genes (34): MAP1B, DRD2, NPPB, UCN2, CTSL, DCX, NRCAM, PENK, ARSB, ERC2, THY1, CD276, CD24, REN, MET, FGF5, TRPM8, EBF4, CLDN4, CTHRC1, MAP2, SOX2, IL33R, NGFR, COL5A2, CCND1, NPAS2, BTC, TBC1D30, ITGAV, MYCN, CGREF1, APOC2, TMEM82

Column: 12974_2020_1953_MOESM6_ESM.xlsx-Cluster_1_BiNGO-Unnamed_23
Genes (29): MYCN, TGFB3, ITGAV, THBS1, PF4, MET, SCN3B, ZFP57, AMTN, ERC2, MAP1B, CCND1, DRD2, CACNA1G, SLC9B2, GPNMB, CTSL, UCN2, PCDHGA7, NCS1, IL33R, TRPM8, SRGAP1, PLEKHG4, BTC, CD109, ARSB, OIT3, NRCAM

Column: 12974_2020_1953_MOESM6_ESM.xlsx-Cluster_1_BiNGO-Unnamed_24
Genes (28): ZFP57, SLC18A2, NCS1, MYCN, CD276, WNT2, MYH10, TNFRSF12A, MAP1B, UCN2, ODAD2, ITGAV, CD24, ADAMTS9, ARMCX4, MET, LOX, PDE8B, APOC2, SPHK1, ERC2, CHST1, PLEKHG1, LCT, CCND1, SOX2, TEAD2, DRD2

Column: 12974_2020_1953_MOESM6_ESM.xlsx-Cluster_1_BiNGO-Unnamed_25
Genes (26): SLC18A2, IGFBP5, ARSB, MAP2, CTSL, UCN2, TYRO3, NPPB, MET, PDE8B, CD276, EDIL3, FGF5, CD24, GCGR, TGFB3, MAP1B, TBC1D30, NGFR, ERC2, COL5A1, DRD2, NCS1, PCDH9, CCND1, NRCAM

Column: 12974_2020_1953_MOESM6_ESM.xlsx-Cluster_1_BiNGO-Unnamed_26
Genes (25): ATF3, MAP2, ITGA7, KCNH1, NGFR, DRD2, ITGAV, DOK5, CTRB1, ARSB, PF4, CTSL, COL8A1, MET, UCN2, PCDH20, WNT2, SLC18A2, TBC1D30, CCND1, TGFB3, GADD45A, NRCAM, SPHK1, GPNMB

Column: 12974_2020_1953_MOESM6_ESM.xlsx-Cluster_1_BiNGO-Unnamed_27
Genes (23): UCN2, CFAP44, ITGAV, NGFR, CD109, NCS1, ATF3, TGFB3, CTHRC1, MET, ADCYAP1R1, MAP1B, CD24, MMP3, DCBLD2, PDE8B, ERC2, CCND1, GCGR, ABCA1, TNFRSF12A, SLC18A2, PLK2

Column: 12974_2020_1953_MOESM6_ESM.xlsx-Cluster_1_BiNGO-Unnamed_28
Genes (28): FZD3, F2RL2, NGFR, TEAD2, CTSL, CRABP2, ERC2, NRCAM, SPHK1, COL5A2, ADCYAP1R1, DRD2, COL8A1, CTRB1, CGREF1, SLC18A2, PDE8B, CD24, TNFRSF12A, CELA1, NELL2, NCS1, PLEKHG4, CD276, HMGA2, FOSL1, PCDHGA7, TGFB3

Column: 12974_2020_1953_MOESM6_ESM.xlsx-Cluster_1_BiNGO-Unnamed_29
Genes (25): SYT4, SPHK1, MMP3, NTM, AMTN, LCT, WNT2, SLC18A2, MYCN, MET, PLEKHG4, COL1A1, PLAAT5, DRD2, DUSP9, CRABP2, ITGAV, PLEKHG1, TNFRSF12A, NGFR, IGFBP5, PF4, UCN2, EPHX2, KCNH1

Column: 12974_2020_1953_MOESM6_ESM.xlsx-Cluster_1_BiNGO-Unnamed_30
Genes (27): CELA1, ARSB, CLDN4, PCDH9, TGFB3, ALDH1A3, DRD2, PLEKHG1, REN, ITGAV, FOSL1, SPHK1, GCGR, HHLA1, KCNH1, TNFRSF12A, ATF3, PLEKHG4, CD276, TRABD2B, RNF180, MET, PDE8B, MMP3, PF4, IGFBP5, COL5A1

Column: 12974_2020_1953_MOESM6_ESM.xlsx-Cluster_1_BiNGO-Unnamed_31
Genes (22): COL1A2, COL1A1, IGFBP5, PLEKHG4, LPAR3, CD24, APLP1, DRD2, ITGA10, PLEKHG1, SPHK1, CACNA1B, NGFR, CD276, TGFB3, PYCR1, BTC, PEG3, LOX, CTRB1, FBN2, WNT2

Column: 12974_2020_1953_MOESM6_ESM.xlsx-Cluster_1_BiNGO-Unnamed_32
Genes (20): TNFRSF12A, MYCN, MET, CGREF1, SPHK1, CELA1, MMP3, CD276, CLDN4, WNT2, EMP1, APLP1, LPAR3, MAP1B, NGFR, COL5A3, GCGR, THY1, PLK2, PLEKHG1

Column: 12974_2020_1953_MOESM6_ESM.xlsx-Cluster_1_BiNGO-Unnamed_33
Genes (22): HMGA2, ADAMTS12, IGFBP5, BTC, SPHK1, CDHR1, LOX, COL5A1, HHLA1, DCBLD2, ALOX12, EPHX2, SYNJ2, ITGA7, FOSL1, REN, CD276, NAV2, ABCA1, TNFRSF12A, NGFR, APLP1

Column: 12974_2020_1953_MOESM6_ESM.xlsx-Cluster_1_BiNGO-Unnamed_34
Genes (21): NGFR, FOSL1, MAP1B, HMGA2, ABCA1, THY1, ALDH1A3, COL1A1, TYRO3, NAV2, EMP1, SPHK1, IGFBP5, TMPRSS11F, FZD3, CGREF1, PCDH17, GADD45A, FAM114A1, DUSP9, CD24

Column: 12974_2020_1953_MOESM6_ESM.xlsx-Cluster_1_BiNGO-Unnamed_35
Genes (24): TGFB3, COL5A2, DCBLD2, CLDN4, NREP, NGFR, TUBB2B, CTRB1, TNFRSF12A, TMTC4, PLXDC1, COL1A1, DUSP9, FBLIM1, SPHK1, ETV4, COL1A2, IGFBP5, APOC2, AMTN, REN, LCT, EBF4, MET

Column: 12974_2020_1953_MOESM6_ESM.xlsx-Cluster_1_BiNGO-Unnamed_36
Genes (22): ITGA7, NKAIN1, CTRB1, ALDH1A3, APLP1, WNT9A, CYP26A1, EMP1, LOX, AMTN, SPHK1, MAP1B, MET, CD24, MYCN, NPAS2, PCDH9, PF4, TGFB3, TNFRSF12A, CABP2, GADD45A

Column: 12974_2020_1953_MOESM6_ESM.xlsx-Cluster_1_BiNGO-Unnamed_37
Genes (21): REN, TGFB3, BTC, FLRT3, LOX, LCT, HMGA2, COL5A1, TUBB2B, NAV2, MET, DCHS1, MAP1B, PSRC1, ALDH1A3, EBF4, ADAMTS12, MMP3, CACNA1G, APLP1, PLK2

Column: 12974_2020_1953_MOESM6_ESM.xlsx-Cluster_1_BiNGO-Unnamed_38
Genes (19): COL1A1, ZFP57, SPHK1, COL1A2, ALDH1A3, EFNA4, CELA1, MET, EMP1, DUSP9, BTC, CD24, EBF4, MAP2, COL6A2, MAP1B, FAT3, PLK2, PF4

Column: 12974_2020_1953_MOESM6_ESM.xlsx-Cluster_1_BiNGO-Unnamed_39
Genes (19): APLP1, CHST1, MET, LRRC55, REN, DCX, PSRC1, EBF4, CD24, TUBB2B, ETV4, HMGA2, CTRB1, DCBLD2, MAP2, SPHK1, ADAMTS19, DUSP9, ALDH1A3

Column: 12974_2020_1953_MOESM6_ESM.xlsx-Cluster_1_BiNGO-Unnamed_40
Genes (16): TMTC4, CELA1, REN, AMTN, CTRB1, ETV4, EMP1, TRPM8, WNT9A, CD24, MAP1B, COL6A2, BTC, MYCN, TUBB2B, PENK

Column: 12974_2020_1953_MOESM6_ESM.xlsx-Cluster_1_BiNGO-Unnamed_41
Genes (17): NAV2, TRPM8, MYCN, DCX, LCT, BTC, CELA1, APOC2, CDHR1, MET, FOSL1, DRD2, LOX, NKAIN1, DCBLD2, CD24, ALDH1A3

Column: 12974_2020_1953_MOESM6_ESM.xlsx-Cluster_1_BiNGO-Unnamed_42
Genes (19): SRGAP1, MAP1B, MMP11, SCN3B, ALDH1A3, SYNJ2, BTC, REN, LCT, TMEM26, COL1A1, FOSL1, DCX, COL11A1, ITGA7, CRABP2, MET, LOX, MYCN

Column: 12974_2020_1953_MOESM6_ESM.xlsx-Cluster_1_BiNGO-Unnamed_43
Genes (15): DCX, MAP1B, CD24, PSRC1, FOSL1, ALDH1A3, COL11A1, NTM, ARSB, ADGRG2, WNT2, MYCN, REN, MET, COL1A1

Column: 12974_2020_1953_MOESM6_ESM.xlsx-Cluster_1_BiNGO-Unnamed_44
Genes (17): CD24, TUBB2B, FAP, GRIA3, NLRP6, MYCN, ABCA1, NTM, MET, ALDH1A3, F2RL2, LRRC17, PSRC1, COL1A1, MAP1B, DCX, AMTN

Column: 12974_2020_1953_MOESM6_ESM.xlsx-Cluster_1_BiNGO-Unnamed_45
Genes (14): TNFSF18, ATF3, GJB2, PF4, PSRC1, LRP4, ITGA7, CD276, MET, LRRC17, F2RL2, AMTN, MAP1B, MYCN

Column: 12974_2020_1953_MOESM6_ESM.xlsx-Cluster_1_BiNGO-Unnamed_46
Genes (16): LRP4, FRK, APOC2, MMP16, MET, CRYBA4, PF4, COL6A5, FAP, ABCA1, PSRC1, NGFR, COL1A2, ADCYAP1R1, ITGA7, MAP1B

Column: 12974_2020_1953_MOESM6_ESM.xlsx-Cluster_1_BiNGO-Unnamed_47
Genes (13): ATF3, MAP1B, APOC2, MYCN, ALOX12, CD24, CRYBA4, CRABP2, MET, FZD3, LOX, PAPPA, NGFR

Column: 12974_2020_1953_MOESM6_ESM.xlsx-Cluster_1_BiNGO-Unnamed_48
Genes (15): COL11A1, MET, GUCY2C, ATF3, APOC2, CD24, LOX, SYT4, THY1, ALOX12, LCT, SACK1D, ADCYAP1R1, MAP1B, SIGLEC15

Column: 12974_2020_1953_MOESM6_ESM.xlsx-Cluster_1_BiNGO-Unnamed_49
Genes (14): TFAP2C, CDHR1, ADCYAP1R1, SIGLEC15, NTM, PF4, THY1, GADD45A, CD24, NREP, GUCY2C, COL5A1, CRABP2, MET

Column: 12974_2020_1953_MOESM6_ESM.xlsx-Cluster_1_BiNGO-Unnamed_50
Genes (12): DCX, ADCYAP1R1, LRRC17, MET, PLK2, ATF3, NREP, THBS1, GADD45A, COL5A2, COL11A1, NTM

Column: 12974_2020_1953_MOESM6_ESM.xlsx-Cluster_1_BiNGO-Unnamed_51
Genes (10): RNF180, THBS1, PCDH20, PF4, LRP4, NTN3, NTM, AMTN, ATF3, TGFB3

Column: 12974_2020_1953_MOESM6_ESM.xlsx-Cluster_1_BiNGO-Unnamed_52
Genes (11): RNF180, SIGLEC10, LRRC17, CRYBA4, ZFP57, PLK2, CACNA1G, PF4, ITIH2, REN, MET

Column: 12974_2020_1953_MOESM6_ESM.xlsx-Cluster_1_BiNGO-Unnamed_53
Genes (11): ALOX12, LRRC17, CACNA1B, GPNMB, SIGLEC10, EPHX2, BTBD16, ADCYAP1R1, NTN3, LRP4, CD24

Column: 12974_2020_1953_MOESM6_ESM.xlsx-Cluster_1_BiNGO-Unnamed_54
Genes (12): ZFP57, CRABP2, LRP4, CRYBA4, CACNA1B, MAP2, HMGA2, PALM2AKAP2, BTBD16, SEMA3E, PYCR1, MET

Column: 12974_2020_1953_MOESM6_ESM.xlsx-Cluster_1_BiNGO-Unnamed_55
Genes (9): THY1, ALOX12, LRP4, SCN3B, NETO2, GPNMB, TYRP1, LPAR3, CELA1

Column: 12974_2020_1953_MOESM6_ESM.xlsx-Cluster_1_BiNGO-Unnamed_56
Genes (10): FOSL1, COL11A1, ALOX12, SEMA3E, LPAR3, NREP, NMBR, NETO2, DRD2, MAP2

Column: 12974_2020_1953_MOESM6_ESM.xlsx-Cluster_1_BiNGO-Unnamed_57
Genes (10): ALOX12, THBS1, NTM, WNT2, EPCAM, LRP4, GDF3, COL1A1, THY1, TMEM196

Column: 12974_2020_1953_MOESM6_ESM.xlsx-Cluster_1_BiNGO-Unnamed_58
Genes (10): NTN5, ARSB, SCN3B, CACNA1G, CYP26A1, LRRC17, THY1, TPBGL, NMBR, NREP

Column: 12974_2020_1953_MOESM6_ESM.xlsx-Cluster_1_BiNGO-Unnamed_59
Genes (10): ATP10B, TMEM196, LRP4, THBS1, THBS2, NREP, NTN3, COL1A2, NGFR, DRD2

Column: 12974_2020_1953_MOESM6_ESM.xlsx-Cluster_1_BiNGO-Unnamed_60
Genes (11): THBS2, BFSP1, SEMA3E, COL5A1, TPBGL, FZD3, THBS1, CACNA1G, WNT2, CRYBA4, ZFP57

Column: 12974_2020_1953_MOESM6_ESM.xlsx-Cluster_1_BiNGO-Unnamed_61
Genes (10): NPAS2, THBS2, PCDH9, GPNMB, NTN3, REN, THBS1, ARSB, ALOX12, FOSL1

Column: 12974_2020_1953_MOESM6_ESM.xlsx-Cluster_1_BiNGO-Unnamed_62
Genes (11): NGFR, ZFP57, TGFB3, NPAS2, MAP2, CD24, THBS1, SEMA3E, COL1A1, REEP2, CACNA1G

Column: 12974_2020_1953_MOESM6_ESM.xlsx-Cluster_1_BiNGO-Unnamed_63
Genes (10): THY1, CACNA1G, IL33R, CELA1, ANLN, FZD3, GPNMB, VXN, PCSK1, EPCAM

Column: 12974_2020_1953_MOESM6_ESM.xlsx-Cluster_1_BiNGO-Unnamed_64
Genes (11): NREP, IL33R, MAP2, NACAD, SCN3B, SYNJ2, PCDH9, CYP26A1, DYRK3, NTN3, SRPX2

Column: 12974_2020_1953_MOESM6_ESM.xlsx-Cluster_1_BiNGO-Unnamed_65
Genes (9): PLXDC1, PAK3, ZFP57, PTPRN, TGFB3, MRAP2, THBS2, SRPX2, EPCAM

Column: 12974_2020_1953_MOESM6_ESM.xlsx-Cluster_1_BiNGO-Unnamed_66
Genes (11): THBS1, ZFP57, COL1A1, GJB2, ELN, DRD2, MAP2, SCN3B, CELA1, STOX2, CDK15

Column: 12974_2020_1953_MOESM6_ESM.xlsx-Cluster_1_BiNGO-Unnamed_67
Genes (10): GJB2, SPMIP7, PAK3, SYNJ2, MAP2, WNT2, TGFB1I1, CCNJL, COL1A2, CACNA1G

Column: 12974_2020_1953_MOESM6_ESM.xlsx-Cluster_1_BiNGO-Unnamed_68
Genes (9): PLXDC1, COLGALT2, COL1A2, NTN3, IL33R, DRD2, ARSB, BHLHE41, PAK3

Column: 12974_2020_1953_MOESM6_ESM.xlsx-Cluster_1_BiNGO-Unnamed_69
Genes (9): DRD2, HTR2B, ZFP57, COL5A1, TENM3, COL1A1, PAK3, NGFR, WNT2

Column: 12974_2020_1953_MOESM6_ESM.xlsx-Cluster_1_BiNGO-Unnamed_70
Genes (11): COL5A2, SV2C, TNFAIP6, FZD3, GPNMB, ARSB, SRGAP1, TRH, DRD2, DCHS1, GJB2

Column: 12974_2020_1953_MOESM6_ESM.xlsx-Cluster_1_BiNGO-Unnamed_71
Genes (10): TCHH, REN, COL1A2, SRGAP1, WNT2, MAP2, PCDH9, UCN2, GNG4, NGFR

Column: 12974_2020_1953_MOESM6_ESM.xlsx-Cluster_1_BiNGO-Unnamed_72
Genes (10): CD24, TGFB3, EPCAM, NCS1, WNT2, NT5DC2, COL5A1, FZD3, FAT3, GRIA3

Column: 12974_2020_1953_MOESM6_ESM.xlsx-Cluster_1_BiNGO-Unnamed_73
Genes (10): MEDAG, PENK, GRIA3, CD276, COL5A2, PCDH9, CELA1, CD24, PACC1, ITGAV

Column: 12974_2020_1953_MOESM6_ESM.xlsx-Cluster_1_BiNGO-Unnamed_74
Genes (10): TGFB3, ERC2, CD276, TRPM8, C1QTNF3, TRIM46, SYNJ2, ABCA1, REN, MRAP2

Column: 12974_2020_1953_MOESM6_ESM.xlsx-Cluster_1_BiNGO-Unnamed_75
Genes (9): FAM178B, SCN3B, CELA1, PLXDC1, NGFR, CDK15, ABCA1, CD24, TEAD2

Column: 12974_2020_1953_MOESM6_ESM.xlsx-Cluster_1_BiNGO-Unnamed_76
Genes (10): CGREF1, ACTR1B, NGFR, PAK3, CRLF1, SLC18A2, COL1A1, CCNJL, SYNJ2, BEND4

Column: 12974_2020_1953_MOESM6_ESM.xlsx-Cluster_1_BiNGO-Unnamed_77
Genes (8): PLXDC1, TFAP2C, GJB2, DRD2, CGREF1, NHSL1, LRRC8E, PCSK1

Column: 12974_2020_1953_MOESM6_ESM.xlsx-Cluster_1_BiNGO-Unnamed_78
Genes (9): BEND6, WNT2, TENM3, GADD45A, TFAP2C, COL1A2, GPER1, COL1A1, PLEKHG4

Column: 12974_2020_1953_MOESM6_ESM.xlsx-Cluster_1_BiNGO-Unnamed_79
Genes (8): PTPRN, ARSB, CTHRC1, PLEKHG1, GJB2, GADD45A, TGFB3, GGCX

Column: 12974_2020_1953_MOESM6_ESM.xlsx-Cluster_1_BiNGO-Unnamed_80
Genes (9): PLK2, TNFRSF12A, ELN, ABCA1, CLDN23, TCFL5, COL1A2, TGFB3, COL5A1

Column: 12974_2020_1953_MOESM6_ESM.xlsx-Cluster_1_BiNGO-Unnamed_81
Genes (9): PCDH9, TGFB1I1, COL5A2, PLK2, SH3BGRL2, NGFR, GCGR, GGCX, SPHK1

Column: 12974_2020_1953_MOESM6_ESM.xlsx-Cluster_1_BiNGO-Unnamed_82
Genes (8): OIT3, BHLHE41, GCGR, REN, SYT4, EMP1, COL5A1, HMGA2

Column: 12974_2020_1953_MOESM6_ESM.xlsx-Cluster_1_BiNGO-Unnamed_83
Genes (8): FAT3, NINL, HMGA2, FZD3, CELA1, SERPINB8, COL5A2, FMN1

Column: 12974_2020_1953_MOESM6_ESM.xlsx-Cluster_1_BiNGO-Unnamed_84
Genes (9): DUSP9, CELA1, PCDH9, CD24, NELL2, MEDAG, REN, ADAMTS9, DCBLD2

Column: 12974_2020_1953_MOESM6_ESM.xlsx-Cluster_1_BiNGO-Unnamed_85
Genes (9): CRLF1, ETV4, FOSL1, DCBLD2, C1QTNF3, EDIL3, FAM167A, TGFB3, FAT3

Column: 12974_2020_1953_MOESM6_ESM.xlsx-Cluster_1_BiNGO-Unnamed_86
Genes (7): CD24, FOSL1, COL1A1, EPHX2, ACTR1B, FAM131B, ALDH1A3

Column: 12974_2020_1953_MOESM6_ESM.xlsx-Cluster_1_BiNGO-Unnamed_87
Genes (8): HEYL, COL7A1, COL1A1, PSRC1, CRLF1, CELA1, NHSL1, ANKRD6

Column: 12974_2020_1953_MOESM6_ESM.xlsx-Cluster_1_BiNGO-Unnamed_88
Genes (8): NELL2, ITGA7, CFAP44, APOC2, COL1A2, SYNJ2, FRK, SH3PXD2A

Column: 12974_2020_1953_MOESM6_ESM.xlsx-Cluster_1_BiNGO-Unnamed_89
Genes (7): OCIAD2, HEYL, PEG3, CTSL, PLXDC1, MET, FAP

Column: 12974_2020_1953_MOESM6_ESM.xlsx-Cluster_1_BiNGO-Unnamed_90
Genes (6): ODAD1, UCN2, FOSL1, GUCY2C, APOC2, COL1A2

Column: 12974_2020_1953_MOESM6_ESM.xlsx-Cluster_1_BiNGO-Unnamed_91
Genes (6): FAP, LRRC17, RBM44, REN, DENND2A, COL1A1

Column: 12974_2020_1953_MOESM6_ESM.xlsx-Cluster_1_BiNGO-Unnamed_92
Genes (6): NCS1, CD24, TMC7, GJB2, LRP4, COL5A1

Column: 12974_2020_1953_MOESM6_ESM.xlsx-Cluster_1_BiNGO-Unnamed_93
Genes (6): CLDN23, COL1A2, THBS2, APOC2, PTH2R, PF4

Column: 12974_2020_1953_MOESM6_ESM.xlsx-Cluster_1_BiNGO-Unnamed_94
Genes (5): THBS1, SH3BGRL2, ANO2, GGCX, REN

Column: 12974_2020_1953_MOESM6_ESM.xlsx-Cluster_1_BiNGO-Unnamed_95
Genes (5): CD24, IL33R, CLDN15, COL5A1, CTSD

Column: 12974_2020_1953_MOESM6_ESM.xlsx-Cluster_2_BiNGO-Unnamed_8
Genes (13): MOGAT2, DGAT2, SMOC2, FZD2, CXADR, RELN, PTPRT, FOXD1, FOXS1, GDF11, PDE1C, RTN4R, SHH

Column: 12974_2020_1953_MOESM6_ESM.xlsx-Cluster_2_BiNGO-Unnamed_9
Genes (21): POU3F2, SHH, DLX5, PDE3A, GDF11, FZD2, ARNT2, WNT11, FOXD1, NDRG4, HEY2, SPP1, EDN3, METRN, MOGAT2, FOXS1, SEMA3C, RELN, CXADR, ACTG2, CDKN2B

Column: 12974_2020_1953_MOESM6_ESM.xlsx-Cluster_2_BiNGO-Unnamed_10
Genes (24): ADCY8, CFAP300, NTN1, CDKN2B, CUBN, EDN3, VNN1, HEY1, APOD, DLX5, WNT16, CTH, FOXD1, SPP1, RELN, ARNT2, NID1, SEMA3C, BAMBI, HEY2, SHH, CXADR, METRN, POU3F2

Column: 12974_2020_1953_MOESM6_ESM.xlsx-Cluster_2_BiNGO-Unnamed_11
Genes (24): KCNJ8, NRTN, CSRP2, CHST3, DLX5, ADRB1, NID1, RELN, PCDHGB4, WFDC1, NEFM, EDN3, CXADR, FZD2, FOXD1, METRN, SPP1, HEY2, CDKN2B, BAMBI, NTN1, SOX8, SEMA3C, OLIG1

Column: 12974_2020_1953_MOESM6_ESM.xlsx-Cluster_2_BiNGO-Unnamed_12
Genes (19): NTN1, SPP1, EDN3, METRN, ADRB1, BAMBI, CXADR, FOXD1, NID1, NEFM, MDK, SERP2, SLC6A15, HEY2, POU3F2, SEMA3C, APOD, PCDHGC3, DLX5

Column: 12974_2020_1953_MOESM6_ESM.xlsx-Cluster_2_BiNGO-Unnamed_13
Genes (19): NID1, SPP1, BAMBI, ABHD12, FOXD1, METRN, WFDC1, THBS4, NEFM, MDK, KCNJ8, NRTN, NTN1, DLX5, EDN3, POU3F2, OLIG1, SOX8, HEY2

Column: 12974_2020_1953_MOESM6_ESM.xlsx-Cluster_2_BiNGO-Unnamed_14
Genes (21): METRN, SOX8, SEMA3C, SYNPR, POU3F2, SHH, NTN1, DLX5, SPP1, RPS6, PDE1C, APOD, P3H4, NRTN, CHST3, BAMBI, LYVE1, WFDC1, NEFM, THBS4, ADRB1

Column: 12974_2020_1953_MOESM6_ESM.xlsx-Cluster_2_BiNGO-Unnamed_15
Genes (19): DLX5, THBS4, CTXN1, OLIG1, GCAT, KCNJ8, RPS6, FOXS1, SHH, HEY2, CSRP2, POU3F2, NTN1, NEFM, EDN3, LGALS2, KAZALD1, CHST3, SOX8

Column: 12974_2020_1953_MOESM6_ESM.xlsx-Cluster_2_BiNGO-Unnamed_16
Genes (14): VNN1, FBLN5, THBS4, NEFM, RELN, SHH, ARHGAP42, CHST3, POU3F2, ADRB1, NRTN, DLX5, NTN1, FOXS1

Column: 12974_2020_1953_MOESM6_ESM.xlsx-Cluster_2_BiNGO-Unnamed_17
Genes (15): POU3F2, CUBN, BAMBI, CSRP2, NTN1, MDK, THBS4, SHH, RPS6, SSTR4, P2RX2, FOXS1, APOD, WNT11, KATNAL1

Column: 12974_2020_1953_MOESM6_ESM.xlsx-Cluster_2_BiNGO-Unnamed_18
Genes (16): MDK, SPP1, NTN1, HEY2, CSRP2, CXADR, THBS4, WFDC1, RELN, VNN1, NRTN, SHH, FBLN5, LARGE1, SSTR4, NID1

Column: 12974_2020_1953_MOESM6_ESM.xlsx-Cluster_2_BiNGO-Unnamed_19
Genes (13): ADRB1, SPP1, RELN, CTH, NES, POU3F2, CTXN1, SHH, FOXD1, SOX8, THBS4, HEY2, MDK

Column: 12974_2020_1953_MOESM6_ESM.xlsx-Cluster_2_BiNGO-Unnamed_20
Genes (14): SHH, NEFM, SOX8, WNT11, VNN1, RELN, CHST3, NTN1, P2RX2, APOD, HEY2, SYNGR1, SPP1, EDN3

Column: 12974_2020_1953_MOESM6_ESM.xlsx-Cluster_2_BiNGO-Unnamed_21
Genes (14): HEY2, SHH, PDE3A, MDK, NEFM, SPP1, SOX8, RELN, SSTR4, BAMBI, METRN, PAMR1, NRTN, APOD

Column: 12974_2020_1953_MOESM6_ESM.xlsx-Cluster_2_BiNGO-Unnamed_22
Genes (12): NEFM, APOD, THBS4, HEY2, SPP1, RPS6, SOX8, SHH, NRTN, FOXS1, ENPEP, CGNL1

Column: 12974_2020_1953_MOESM6_ESM.xlsx-Cluster_2_BiNGO-Unnamed_23
Genes (12): PDE1C, APOD, SPP1, NEFM, NES, CHST3, VNN1, SOX8, SHH, FOXS1, NRTN, OLIG1

Column: 12974_2020_1953_MOESM6_ESM.xlsx-Cluster_2_BiNGO-Unnamed_24
Genes (13): VNN1, NEFM, CHST3, WNT16, APOD, NRTN, SMIM1, GDF11, SOX8, RELN, NES, BAMBI, FBXO16

Column: 12974_2020_1953_MOESM6_ESM.xlsx-Cluster_2_BiNGO-Unnamed_25
Genes (11): NRTN, HEY2, GDF11, NEFM, CHST3, HEY1, APOD, MDK, SLC22A2, ARNT2, POU3F2

Column: 12974_2020_1953_MOESM6_ESM.xlsx-Cluster_2_BiNGO-Unnamed_26
Genes (10): NRTN, SPP1, P3H4, P2RX2, BAMBI, TRANK1, CDKN2B, DUOX2, NEFM, SSTR4

Column: 12974_2020_1953_MOESM6_ESM.xlsx-Cluster_2_BiNGO-Unnamed_27
Genes (8): AMPH, CTXN1, HEY2, CTH, CXADR, SOX8, GDF11, NRTN

Column: 12974_2020_1953_MOESM6_ESM.xlsx-Cluster_2_BiNGO-Unnamed_28
Genes (10): HEY2, DRC10, NES, DUOX2, CTXN1, FZD2, SPP1, ARNT2, NEFM, ADAMTS16

Column: 12974_2020_1953_MOESM6_ESM.xlsx-Cluster_2_BiNGO-Unnamed_29
Genes (9): SOX8, SYNGR1, CUBN, CDKN2B, ANO4, CHST3, FOXD1, PDE3A, EDN3

Column: 12974_2020_1953_MOESM6_ESM.xlsx-Cluster_2_BiNGO-Unnamed_30
Genes (9): GDF11, FLRT2, METRN, TENT5B, APOD, CXADR, SPP1, EDN3, RTN4R

Column: 12974_2020_1953_MOESM6_ESM.xlsx-Cluster_2_BiNGO-Unnamed_31
Genes (8): NRTN, SOX8, NDRG4, ARNT2, FAM180A, RPS6, KCNJ8, FZD2

Column: 12974_2020_1953_MOESM6_ESM.xlsx-Cluster_2_BiNGO-Unnamed_32
Genes (7): METRN, PIP5K1B, GFRA4, CDKN2B, FOXD1, OLIG1, PDE1C

Column: 12974_2020_1953_MOESM6_ESM.xlsx-Cluster_2_BiNGO-Unnamed_33
Genes (6): APOD, RPS6, EDN3, CXADR, POU3F2, SEMA3C

Column: 12974_2020_1953_MOESM6_ESM.xlsx-Cluster_2_BiNGO-Unnamed_34
Genes (7): CDR2, P2RX2, SELENOM, FZD2, DLX5, OLIG1, KCNJ8

Column: 12974_2020_1953_MOESM6_ESM.xlsx-Cluster_2_BiNGO-Unnamed_35
Genes (7): METRN, FOXD1, ADRB1, FRMD5, PDE3A, RHBDL1, POU3F2

Column: 12974_2020_1953_MOESM6_ESM.xlsx-Cluster_2_BiNGO-Unnamed_36
Genes (7): TLCD5, EDN3, FZD2, SSTR4, NES, ADCY8, RPS6

Column: 12974_2020_1953_MOESM6_ESM.xlsx-Cluster_2_BiNGO-Unnamed_37
Genes (6): P2RX2, KCNJ8, OLIG1, LRRN2, CHST3, NID1

Column: 12974_2020_1953_MOESM6_ESM.xlsx-Cluster_2_BiNGO-Unnamed_38
Genes (6): NTN1, KATNAL1, POU3F2, METRN, CTXN1, VANGL1

Column: 12974_2020_1953_MOESM6_ESM.xlsx-Cluster_2_BiNGO-Unnamed_39
Genes (6): NES, RPS6, THBS4, FAM161A, SSTR4, XKR7

Column: 12974_2020_1953_MOESM6_ESM.xlsx-Cluster_2_BiNGO-Unnamed_40
Genes (6): SPRY4, CHST3, FOXS1, ANGPTL8, VNN1, P2RX2

Column: 12974_2020_1953_MOESM6_ESM.xlsx-Cluster_2_BiNGO-Unnamed_41
Genes (5): OLIG1, TMEM98, RELN, CDHR2, PDE3A

Column: 12974_2020_1953_MOESM6_ESM.xlsx-Cluster_2_BiNGO-Unnamed_43
Genes (5): PDE3A, NES, SPP1, COL6A6, POU3F2

Column: 12974_2020_1953_MOESM6_ESM.xlsx-Cluster_2_BiNGO-Unnamed_47
Genes (5): GSDME, ARNT2, CTXN1, PDE3A, PHLDB2

Column: 12974_2020_1953_MOESM6_ESM.xlsx-Cluster_2_BiNGO-Unnamed_50
Genes (5): MOGAT2, NES, CHST3, KCNJ8, KRT80

Column: 12974_2020_1953_MOESM6_ESM.xlsx-Cluster_3_BiNGO-Unnamed_8
Genes (25): COL4A4, SLC25A48, GYS2, WNT2B, LEP, ADIPOQ, PLAAT3, BCHE, FADS3, AR, UCHL1, SLC4A1, NFASC, GNAO1, HRH1, AKAP12, ARG2, RET, KCNH2, KCNK5, MAOB, ACSL1, SERPINA12, OGN, CALCA

Column: 12974_2020_1953_MOESM6_ESM.xlsx-Cluster_3_BiNGO-Unnamed_9
Genes (32): CLDN2, GRIK3, P2RX5, DLX1, CLSTN3, ARG2, RERGL, GAL, TGFA, ACSL1, DDIT4, SCD, LEPR, TMEM35A, COL4A3, ADIPOQ, CLIC5, LEP, NFASC, GLDC, NAALAD2, ABAT, SLC6A1, KCNK5, MAOB, OLFM1, CALCA, ESR1, ACVR1C, BCHE, SEMA5A, PIK3C2G

Column: 12974_2020_1953_MOESM6_ESM.xlsx-Cluster_3_BiNGO-Unnamed_10
Genes (28): LEPR, GRIK3, ADIPOQ, P2RX5, ANXA3, SLC15A2, GABRA3, CLSTN3, PLA2G5, ZDHHC2, PPP4R4, PLA2G2A, CALCA, CLIC5, ABAT, TNFSF15, ESR1, P2RX6, KCNIP1, SCD, SCD5, ACSL1, ABCC8, WNT2B, FADS1, FGFR2, GAL, ADORA1

Column: 12974_2020_1953_MOESM6_ESM.xlsx-Cluster_3_BiNGO-Unnamed_11
Genes (29): APOH, LEP, NPW, SLC2A4, KCNIP1, KLHDC9, APCDD1, P2RX5, SLC4A1, ABCC8, ABAT, COL4A3, AADAT, WNT2B, IGFLR1, ADORA1, LEPR, PLA2G2A, DLX1, GRIK3, ACACB, ANXA3, GABRA3, P2RX3, MAOB, ADIPOQ, PLA2G5, DAG1, SLC6A1

Column: 12974_2020_1953_MOESM6_ESM.xlsx-Cluster_3_BiNGO-Unnamed_12
Genes (31): CLSTN3, ACSL1, PLA2G5, ENPP2, ESR1, ACACB, UCMA, SLC4A1, WIPF3, GNAI1, FADS3, SCD, ABAT, GJB1, GRIK3, KCNA6, ENPP1, SLC6A1, WNT2B, RETN, LEP, PIK3C2G, P2RX3, CALCA, PRKCQ, KCNK5, UCHL1, ADIPOQ, SLC2A4, S100B, SLC30A2

Column: 12974_2020_1953_MOESM6_ESM.xlsx-Cluster_3_BiNGO-Unnamed_13
Genes (36): PRKCQ, GPC3, GNAI1, GRIK3, NALCN, UCHL1, APOH, GNAO1, TGFA, HMGCS2, SCD5, IGSF1, WIPF3, PLA2G2A, KCNK1, SLC2A4, RETN, SNAP91, ABAT, WNT2B, SCD, LRP2, MFSD2A, S100B, ABCC8, PLA2G5, SLC4A10, P2RX3, PTGDS, AR, SLC6A1, ADORA1, DPYSL5, FADS3, NIPAL1, LEPR

Column: 12974_2020_1953_MOESM6_ESM.xlsx-Cluster_3_BiNGO-Unnamed_14
Genes (25): PIK3C2G, SCD5, SCEL, UCHL1, SLC7A10, FOLH1, NAALAD2, DAG1, RYR3, PLA2G5, GNAI1, DPYSL5, MPO, PPP1R16B, HRH1, SLC2A4, ADORA1, ACACB, HMGCS2, ADIPOQ, TNNT2, SLC6A1, TGFA, GRIK3, LRP2

Column: 12974_2020_1953_MOESM6_ESM.xlsx-Cluster_3_BiNGO-Unnamed_15
Genes (35): ENPP1, SELE, PIK3C2G, NFASC, GRIK3, GNAI1, NIPAL1, PNPLA2, PPP4R4, SLC6A1, SCD5, SNAP91, FADS1, FADS3, ACACB, BMP3, ABAT, GYS2, ADIPOQ, SLC2A4, RAD21L1, UCHL1, GNAO1, RYR3, PLIN1, RETN, ENPP2, SCD, LRP2, SLC7A10, DAG1, TGFA, PLA2G5, ESR1, GAL

Column: 12974_2020_1953_MOESM6_ESM.xlsx-Cluster_3_BiNGO-Unnamed_16
Genes (32): LEPR, HRH1, ECE2, AR, RYR3, ADORA1, PTGDS, APCDD1, SCD, LEP, GNAO1, GNAI1, KCNK1, FSTL3, ABAT, CPEB1, SLC6A1, SNAP91, ENPP1, NPW, AKAP12, NFASC, FADS3, P2RX5, SCD5, DPYSL5, ACACB, DAG1, P3H2, PNPLA2, PCK1, NDRG2

Column: 12974_2020_1953_MOESM6_ESM.xlsx-Cluster_3_BiNGO-Unnamed_17
Genes (33): LEP, UCHL1, ACACB, SLC6A1, HRH1, P2RX3, MUSTN1, FSTL3, PIK3C2G, KRT19, GYS2, LEPR, AR, SLC2A4, GRIA4, ADORA1, APOH, ENPP1, NFASC, ST8SIA6, FADS3, DAG1, CRYAA, ACSBG2, RHBG, GNAO1, LRP2, MTUS2, FADS1, P2RX5, SOX9, GPD1, AKAP12

Column: 12974_2020_1953_MOESM6_ESM.xlsx-Cluster_3_BiNGO-Unnamed_18
Genes (30): P2RX5, TTPA, SCD5, LEP, KRT19, UCHL1, ENPP2, HMGCS2, SCEL, GRIA4, CCN4, FOLH1, HRH1, ACVR1C, P2RX3, GAL, ADORA1, APOH, ENPP1, TNNT2, SOX9, GNAI1, SCD, FADS3, ACACB, RYR3, PTGDS, LRP2, SHISA3, PFKM

Column: 12974_2020_1953_MOESM6_ESM.xlsx-Cluster_3_BiNGO-Unnamed_19
Genes (28): KCNH2, GAL, NIPAL1, FKBP1B, FSTL3, SOX9, SCD, DAG1, NDRG2, SCD5, LEPR, ACVR1C, MFSD2A, HMGCS2, GPD1, ADORA1, PTGDS, ENPP1, NFASC, BMP15, FADS1, NAALAD2, TNNT2, ME3, LEP, UCHL1, P2RX3, GNAO1

Column: 12974_2020_1953_MOESM6_ESM.xlsx-Cluster_3_BiNGO-Unnamed_20
Genes (23): ADORA1, GRIP2, NIPAL1, ENPP1, SVOP, ACVR1C, DAG1, MUSTN1, COL9A1, LEP, ACSL1, SCD, SCD5, HMGCS2, PCK1, SOX9, GAL, GNAI1, LEPR, P2RX5, GRIA4, FKBP1B, PTGDS

Column: 12974_2020_1953_MOESM6_ESM.xlsx-Cluster_3_BiNGO-Unnamed_21
Genes (26): HMGCS2, ADGRB3, APOH, LEPR, NAALAD2, ST8SIA6, KCNIP1, FADS1, OSR2, GPC3, AKAP12, ACVR1C, PRKCQ, FKBP1B, SCD5, ADORA1, ENPP1, RASGEF1A, GJB1, DAG1, GPD1, PTGDS, ME3, PCK1, DPYSL5, P3H2

Column: 12974_2020_1953_MOESM6_ESM.xlsx-Cluster_3_BiNGO-Unnamed_22
Genes (21): P2RX3, PTGDS, NNAT, NTSR1, LEPR, GRIA4, ACSL1, SCD5, ENPP1, ADORA1, TTPA, SOX9, ANXA3, EBF2, EFHD1, HMGCS2, OSR2, KCND3, ACSBG2, DAG1, HRH1

Column: 12974_2020_1953_MOESM6_ESM.xlsx-Cluster_3_BiNGO-Unnamed_23
Genes (22): FADS1, PRKCQ, SCD, BCHE, PTGDS, ADIPOQ, MTUS2, ARG2, CRYAA, COL8A2, ENPP1, OSR2, ADORA1, SCD5, ME3, LAMB3, PFKM, SLC30A2, GPC3, NNAT, LIFR, HMGCS2
